Source: Rummagene, which extracts columns of genes from supplementary tables. Genes are given as human symbols even where the study used another organism, and not in the table's order.

Genes (5): C5 C7 C3 C2 C4A
Column: RA-014-D4RA04959D-s001.pdf-2-C6

Paper: PMC11367624
